Paper: PMC9152379
Source: Rummagene, which extracts columns of genes from supplementary tables. Genes are given as human symbols even where the study used another organism, and not in the table's order.

Column: CIN2022-4571530.nxml--Name
Caption: In the experiment, we generate randomly some uncertain networks. **Table 1**  Artificial simulation data of uncertain networkG1G2G3G4G5G6G7G8G9G10
Genes (6): BAG6, C6orf47, CLIC1, GPANK1, MSH5, PRB3
